Paper: PMC12092527
Gene lists read by software from the paper's tables and supplementary files (Rummagene). Names were converted to human gene symbols, whatever the organism studied; row order is not kept.

Column: 10238_2025_1556_MOESM4_ESM.xlsx-Supplementary_Table_1-Unnamed_1
Genes (536): STK40, STK32A, VRK1, SGK3, AKT1, MELK, RPS6KA1, MET, FGFR2, EPHA6, STK24, NME5, NEK10, CDKL2, AURKA, AKT2, CDK18, SIK1, FAM20B, SRPK2, NLK, LYN, COQ8B, STK35, ULK3, PDK3, CDK10, STK31, MAP2K6, NME9, STK25, CDK5, ULK1, DDR2, ACVR2A, TEX14, TLK1, PDIK1L, MTOR, FGFR1, LATS1, MINK1, STK32C, PDK1, TP53RK, ILK, RIOK3, MAP3K10, MAP2K1, RPS6KL1, PAN3, NEK3, CSNK1A1, PLK2, TSSK3, HIPK1, PRKCB, STK17A, NTRK2, DYRK1A, ANKK1, PKN3, FASTK, PTK6, PLK4, RNASEL, MARK2, TBK1, PLK3, PRP4K, STK4, TRPM6, NEK6, HIPK2, CDK16, RSKR, TLK2, SIK2, AXL, TAF1, FLT3, CDK20, EEF2K, MAP3K5, PTK2B, BLVRA, MAP3K6, TYRO3, CAMK1D, MAPK3, ERN1, STK36, RYK, ERBB3, MOK, MST1R, CSK, ULK4, MAST1, WNK1, TRIM33, JAK2, SBK1, CAMK2D, RAF1, CSF1R, OBSCN, STK26, CSNK2A1, PDK2, RPS6KA5, BCR, MAPK14, EIF2AK3, NEK4, ATM, OXSR1, CDKL4, MAPKAPK5, AKT3, PDGFRA, STK38L, TRRAP, ACVRL1, SBK2, MYO3B, FYN, ARAF, MAP3K21, TESK2, STK10, CDK14, NEK2, PRKD3, AURKC, FLT1, PRKCQ, DMPK, HIPK4, NEK9, PDGFRB, CSNK1G1, NEK1, SGK1, PRKAA2, SCYL3, MAP3K15, ABL1, CAMK1, PKN1, MAP4K4, TNK1, IRAK4, PRKCE, LIMK2, PRKD1, GAK, BRD2, CLK1, TRIB2, HIPK3, EIF2AK4, RPS6KB1, PASK, PKDCC, MERTK, DCLK3, MAP3K11, EGFR, CDC7, SRC, GASK1A, TTBK1, MYO3A, MAK, MAPK9, BMP2K, TAOK3, TTN, HCK, HUNK, PBK, MAP3K2, BUB1, EPHA5, MARK4, CSNK1E, TRIB1, FLT4, CSNK1D, GSK3B, LCK, RIPK2, STK33, SRMS, MAPK6, PIK3R4, MAPK7, BLK, ITK, CDK6, JAK3, CDC42BPB, PRKCZ, NPR2, CAMKK1, MAPK15, MAP3K4, LRRK2, PKN2, CDK15, LMTK2, CHUK, PRKG2, NRK, CDK4, BRSK1, DAPK1, MAP3K8, ABR, TSSK1B, CHEK1, TESK1, ADCK5, EPHB2, KALRN, PLK1, SNRK, SBK3, RPS6KA2, ACVR2B, NUAK2, PAK2, PNCK, GUCY2C, SRPK3, BMPR1B, NRBP1, KIT, RIPK4, NEK8, DDR1, IKBKB, BRD4, SIK3, CDK13, ALPK3, PIM1, GRK2, NEK5, SYK, CDC42BPA, TRIO, PRKDC, MAP3K9, RPS6KB2, CDK2, TRIM28, TEK, MAP2K4, FGR, PRKACG, PRKACA, FRK, IRAK1, STK16, STK32B, DSTYK, ADCK1, BRD3, GASK1B, CDK12, PHKG2, PRKCH, MAPK8, ABL2, MARK3, ROCK2, CDKL3, INSR, PRKX, DYRK4, CDKL1, EPHA7, ALPK2, ROR2, TIE1, PAK5, CLK3, PINK1, GRK4, MOS, CASK, TXK, EPHA2, STKLD1, PAK4, WNK4, TNIK, CSNK1G3, BCKDK, BAZ1A, MYLK4, FJX1, CDK17, FGFR4, CDK11A, MYLK, TSSK4, KSR2, CSNK1A1L, TAOK1, BRDT, SCYL2, NME7, EPHA10, CDK7, RPS6KA3, STK3, TRIM66, BRSK2, STK17B, EPHB3, GRK3, EPHA1, MAP4K2, PRAG1, AAK1, CAMK2A, STK11, WEE1, MAP4K3, CAMKV, MAP2K7, ZAP70, IGF1R, ACVR1, CIT, MUSK, HASPIN, MARK1, COQ8A, STK38, FAM20A, LTK, CERT1, MAP2K3, GSK3A, MAP4K1, CHEK2, PAK6, EPHA8, IRAK3, LRRK1, MAP4K5, RPS6KC1, EPHA3, EPHB1, SMG1, NME4, BRAF, ROCK1, MYLK2, CILK1, DYRK1B, CAMKK2, TRPM7, PRKCG, STRADA, CAMK4, TNK2, FAM20C, NME1, PDPK1, PRKD2, WNK3, CDK19, GRK5, AURKB, SLK, LATS2, DAPK2, MATK, ROR1, CLK4, LMTK3, EIF2AK2, CAMK2G, MAPKAPK2, STYK1, RIPK3, ERN2, GRK6, NEK7, BMPR1A, FGFR3, NRBP2, RIPK1, ROS1, PRKCD, NME2, RPS6KA4, MAPK12, MAST3, TRIM24, CSNK1G2, MAP3K20, ADCK2, EPHA4, SPEG, TNNI3K, MAP2K2, PTK7, MAP2K5, BTK, NPR1, ERBB2, SRPK1, BUB1B, TAF1L, TGFBR1, MKNK2, MAPK11, POMK, LIMK1, MAP3K19, DCLK2, INSRR, NME6, CDK3, IRAK2, RPS6KA6, EIF2AK1, MAPK13, ERBB4, ALK, PAK3, PDK4, MAPKAPK3, MAP3K13, MYLK3, FER, PSKH1, TGFBR2, RET, CLK2, RIOK2, CAMK2B, IKBKE, PTK2, NUAK1, TSSK2, MAST4, TRIB3, AMHR2, NME8, PRKAA1, KDR, PXK, PSKH2, CDC42BPG, MKNK1, TYK2, SGK2, PAK1, GUCY2F, UHMK1, BMX, NEK11, PIM2, MAP3K7, KSR1, NME3, TAOK2, DYRK3, TEC, DCLK1, STRADB, MAST2, PRKCA, FES, DAPK3, NIM1K, JAK1, NTRK1, CDK8, PRKCI, SCYL1, EPHB4, TBCK, MLKL, VRK3, GRK7, CDKL5, VRK2, YES1, MASTL, PRKACB, DYRK2, CDK9, TTK, TTBK2, PRKG1, CAMK1G, MAPK4, GTF2F1, GUCY2D, ATR, WNK2, CSNK2A2, MAP3K14, GRK1, ULK2, MAPK1, STK39, ACVR1B, LMTK1, CDK11B, PKMYT1, MAP3K1, WHR1, MAP3K12, PEAK1, MAP3K3, ACVR1C, ALPK1, EPHB6, NTRK3, PIM3, PHKG1, MAPK10, TSSK6, CDK1, BMPR2, BAZ1B, RIOK1

Column: 10238_2025_1556_MOESM4_ESM.xlsx-Supplementary_Table_2-Gene
Genes (7): KIF20A, PKIB, CENPA, TRIP13, SLC16A3, UAP1L1, CDCA8

Column: 10238_2025_1556_MOESM4_ESM.xlsx-Supplementary_Table_3-Supplementary_Table_2_Differentially_expressed_kinase-related_genes_between_HCC_and_normal_tissues
Genes (45): PDGFRB, CDK16, AURKA, MAST2, PSKH1, TRIM28, CDK1, SRC, NRBP2, PLK1, EPHA2, CLK2, STK39, TRIB1, MAPKAPK2, CDK4, PBK, PDK4, LIMK2, FGFR4, MAPK11, GRK6, FAM20B, PRKDC, NME2, CSNK1E, MELK, PKN3, BLVRA, ERBB3, MARK4, FASTK, BUB1B, AURKB, BUB1, MAST3, NEK2, NME1, IRAK1, MAPK3, PKN1, MAP2K2, NME3, ADCK5, CDK5

Column: 10238_2025_1556_MOESM4_ESM.xlsx-Supplementary_Table_4-Supplementary_Table_3_27_differentially_expressed_kinase-related_genes_significantly_associated_with_survival_P_0_05
Genes (27): AURKB, STK39, PRKDC, TRIM28, CDK1, PDK4, CDK5, MAST2, MELK, GRK6, IRAK1, MAPKAPK2, PBK, MAP2K2, CSNK1E, PLK1, BUB1B, NEK2, CLK2, BUB1, AURKA, NME1, NME2, CDK4, CDK16, SRC, MAPK3

Column: 10238_2025_1556_MOESM4_ESM.xlsx-Supplementary_Table_5-Supplementary_Table_4_157_genes_with_differential_expression_levels_between_kinase-related_subtypes; 10238_2025_1556_MOESM4_ESM.xlsx-Supplementary_Table_6-Supplementary_Table_5_Prognostic_analysis_of_differentially_expressed_genes
Genes (142): TEDC2, NEURL3, MAD2L1, IGF2BP2, CDCA3, KIF20A, BICC1, FXYD2, ASPM, ECT2, CENPF, GTSE1, CENPA, SLC6A13, SPHK1, GAL3ST1, TTC36, UGT1A3, CFHR4, CDK1, FOXM1, POU2AF3, PAGE4, ABCA8, CHAF1B, KIF4A, CDC6, CDC45, PEG10, ELOVL7, CCNF, DTL, ESPL1, IL4I1, NCAPG, CYP11A1, ORC1, CDC25C, SLC10A1, PKIB, SH3BP1, EXO1, DUSP9, ANLN, PLGLB2, KIFC1, TOP2A, DLGAP5, UPK3A, UPP2, CENPO, CYP2A7, LRRC1, EPCAM, CDCA7L, SKA3, PLK1, MYBL2, OIP5, KIF2C, CCNE1, PBK, ASF1B, CCNB2, MOGAT2, H2AC25, MKI67, NXPH4, FANCI, LPAR2, PTK7, SLC16A3, RMI2, BIRC5, PTGES, UGT1A4, CYP1A1, DKK1, MELK, MAPK13, CEP55, WDR76, BUB1, CENPM, SKA1, CHEK1, C12orf75, PCLAF, SPC25, PRC1, CDC7, RAD51AP1, CYP3A4, PLBD1, KIF11, NRSN2, DSG1, CYP1A2, SLC1A2, UAP1L1, CA9, ASRGL1, ARID3A, PLPP2, KIF18B, KRT19, NCAPH, TRIP13, IKBKE, TMEM132A, SPINT1, LRCOL1, FNDC5, DEPDC1B, BUB1B, AFP, GINS1, HJURP, NUF2, CDCA8, CDC20, TRAIP, GLYAT, NAT2, CDCA5, USH1C, NDC80, MMP7, CDT1, PAPLN, TROAP, PAQR5, CYP8B1, NEK2, GYS2, NTS, ARHGAP11A, ELF4, ITGA3, PKMYT1, PRR11, AURKB
